Paper: PMC12642428 (part 3 of 4)
Gene lists read by software from the paper's tables and supplementary files (Rummagene). Names were converted to human gene symbols, whatever the organism studied; row order is not kept.

Column: media-5.xlsx-DEGs_LigandIndependentOverlap-900_OverlapDEGs
Genes (791): ABAT ABCA6 ABCG2 ABHD5 ABI2 ABRAXAS2 ACOT7 ACTA2 ACTN4 ACVR2B ADAM10 ADAMTS14 ADAMTS4 ADAP2 ADGRG1 ADGRL2 ADGRL3 ADPRHL1 ADRA2A ADRB2 AGTPBP1 AHCY AIDA AIRIM AKAP6 ALKBH3 ANGEL2 ANGPT1 ANGPTL4 ANKFN1 ANKH ANKMY2 ANKRD1 ANKRD46 ANLN ANPEP ANXA2R AP4E1 APOL1 ARC AREG ARHGAP19 ARHGAP22 ARHGAP25 ARPC1B ARSI ASB13 ATAD2 ATG2B ATG4C ATP2B4 AURKA AVIL B4GAT1 B9D2 BAG3 BARD1 BAZ1B BBOF1 BBS12 BCL10 BDKRB1 BDNF BEST3 BIRC3 BIVM BLCAP BLMH BMF BMP6 BMPER BSCL2 BTN3A2 BUB1B C11orf71 C11orf87 C17orf58 C1orf21 C3AR1 C4orf46 C6orf120 CALCRL CAMK1G CARD16 CASP1 CASTOR1 CASTOR2 CAV1 CCDC102B CCDC191 CCDC40 CCDC6 CCDC71L CCM2 CCN3 CCN4 CCNA2 CCND2 CCNY CCRL2 CD163L1 CD274 CD36 CD9 CDAN1 CDC20 CDC27 CDC42EP3 CDC45 CDC6 CDCA3 CDCA7 CDCA8 CDH2 CDH6 CDK16 CDK19 CDKN1B CDKN2C CDKN3 CEACAM19 CEBPG CELSR2 CEMIP CEP55 CEP68 CFAP20DC CFAP54 CHAC1 CHIC1 CHPT1 CHRM2 CHST11 CHST2 CHST7 CIAO2A CKAP2L CLBA1 CLDN1 CLIP3 CLSPN CMC2 CNIH3 CNTNAP1 COBLL1 COL10A1 COL7A1 COMP COPS8 CORO2B COX11 COX7C CPNE3 CREBL2 CRYL1 CTSL CXCL8 CYP1B1 CYP2U1 CYTH1 CYTH3 DACT1 DCP2 DCSTAMP DDX19A DENND4B DENND6A DEPDC1 DEPTOR DGCR2 DHX33 DIAPH3 DKK1 DLX2 DNAI3 DNAJB14 DNAJC16 DNAJC19 DOCK6 DPAGT1 DPY19L3 DPYSL2 DRAM2 DSCC1 DTL DTWD2 DUSP1 DUSP2 DUSP3 DZANK1 E2F8 EDN1 EEF1AKMT4 EEIG1 EFHD1 EFR3A EGR3 EGR4 EHBP1 EHD4 EID2B ELFN2 ELK4 EML4 EPAS1 EPB41L4B EPHA7 ERBB3 ERCC4 ERCC8 ESCO2 ESM1 ESYT2 EVI2A EVI2B EXTL3 FABP3 FABP5 FAM133B FAM187A FAM222B FAM227A FAM8A1 FAT3 FBN1 FBXL18 FBXO44 FBXO45 FBXW7 FBXW9 FERMT3 FGD6 FGF14 FGF9 FGFBP3 FJX1 FLG FLNB FLVCR2 FNIP2 FOS FOSB FOXC1 FOXK1 FRMD5 FRMPD3 FRMPD4 FST FZD2 FZD4 G3BP2 GABARAPL1 GADD45A GALNT15 GALNT18 GALNT6 GCLC GCNT3 GDF15 GDF6 GFOD2 GHR GINS3 GIPC1 GJB2 GLCCI1 GLDC GLS GMFB GNPNAT1 GOPC GPR137B GPR137C GPR157 GPR183 GPX8 GRIN2A GSAP GSDME GSTO1 GTSE1 GXYLT1 H2BC12 HDAC7 HDAC9 HECTD1 HELZ2 HEMK2 HGF HINT3 HJURP HLTF HMOX1 HOXA10 HOXA9 HOXD8 HPCAL1 HPS3 HRH1 HS3ST3A1 HSD11B1 HSPA4L HTATIP2 HUNK HYCC1 ICA1L IFI44 IFI44L IFIT5 IGF2BP3 IGFBP3 IKBKE IL19 IL4R IL7R IMPDH1 INHBA INHBB IRAG1 IRS2 ITGA2 ITGA4 ITGBL1 ITIH3 ITPR3 JAM2 JMY JUP KATNAL1 KATNB1 KBTBD6 KBTBD8 KCND2 KCND3 KCNE4 KCNK2 KCNS3 KCTD16 KIAA1217 KIF15 KIF18B KIF20A KIF23 KIF3B KIF4A KIRREL3 KIT KLF13 KLF5 KLHDC1 KLHL15 KLHL8 KRAS KRT34 L2HGDH LAMB3 LAMP2 LBH LBR LCE2B LCE2C LDLRAP1 LGR4 LHX9 LIFR LIG3 LMAN2L LMCD1 LMNB1 LMNB2 LMOD1 LONRF1 LOXL4 LPAR3 LPAR6 LRP11 LRRC15 LRRC23 LRRC73 LRRC8B LRRN3 LSM11 MAMDC2 MAML3 MAN1A2 MAN2A1 MANF MAP3K15 MAP6 MAPRE1 MAST4 MBNL2 MCM10 MCU MDFIC MECOM MED16 MEN1 MEST MEX3B MFAP5 MFHAS1 MINDY2 MINDY4 MIPEP MKLN1 MLKL MLLT11 MMP1 MMP12 MMP14 MOGS MORN1 MOXD1 MPZ MR1 MRPL49 MSRB3 MTARC2 MTHFD2L MYBL1 MYBL2 MYLIP MYOCD NADK2 NALCN NAPG NCAPH NCKAP5 NCR3LG1 NDC80 NDST3 NDUFB5 NECTIN1 NEDD1 NEGR1 NEK2 NEO1 NES NET1 NEXN NFKBIZ NHLRC2 NHSL3 NIN NINJ1 NIPSNAP2 NKX3-1 NOTCH1 NPR3 NPTX1 NR4A1 NR4A3 NREP NRIP1 NTN1 NUF2 NUP58 NUSAP1 NYNRIN OAF OLFML2A OLR1 OPCML ORAI1 ORAI2 ORAI3 OSGEPL1 OSTM1 OTUD1 P2RX4 PACSIN3 PADI2 PAFAH1B1 PAGR1 PALS1 PANO1 PARD6G PARP4 PAWR PBK PBRM1 PC PCDH19 PCDHGB4 PCLAF PDCD4 PDIA5 PDIK1L PDP2 PER2 PER3 PFN2 PHF10 PHF6 PHLDB2 PHTF2 PIERCE1 PIERCE2 PIP5K1A PITX2 PKD2 PKIA PKN2 PLAG1 PLAU PLCE1 PLEK2 PLK1 PLK4 PM20D2 PMP22 PNPLA3 PODXL POLQ POLR2M POLR3G POMT2 POPDC3 POT1 POU2F2 PPARA PPME1 PPP1R3C PPP2R1B PREX1 PRPS1 PRSS3 PRXL2A PSKH1 PSPH PTCHD4 PTGER4 PTGIR PTPN22 PTPRB PTPRQ PTX3 QNG1 QPCTL QSER1 R3HDM2 RAB30 RAB36 RAD54L RAI14 RALA RALY RASGRP1 RASGRP3 RASL10B RASSF5 RBFOX2 RBKS RBM24 RBM47 REEP3 RETREG3 RFC5 RFXAP RGS17 RHBDD2 RHBDF2 RHOBTB3 RHPN2 RIBC1 RIGI RIN1 RIN2 RIN3 RIPOR3 RITA1 RMDN1 RNASEH1 RND3 RNF13 RNF138 RNF150 RNFT1 RPL7L1 RRAS2 RRM2 S100A16 S100PBP SACK1D SAMD15 SAMD4A SAMD8 SAV1 SCAI SCARB1 SCARB2 SCD5 SDF2L1 SEMA4C SEMA4F SEMA6D SEMA7A SERPIND1 SETD7 SFXN5 SGMS1 SGMS2 SGPL1 SH2B3 SH3RF1 SH3TC1 SIN3A SKP2 SLC11A2 SLC16A12 SLC16A6 SLC17A9 SLC20A1 SLC22A23 SLC25A13 SLC25A43 SLC29A4 SLC30A1 SLC30A6 SLC35A3 SLC35C1 SLC35D4 SLC35E4 SLC37A2 SLC37A3 SLC38A12 SLC38A4 SLC44A1 SLC5A3 SLC7A2 SLC7A6 SLC7A8 SLC8B1 SLC9A9 SLIT2 SMAD9 SMIM10 SNAI1 SNX12 SNX16 SOCS2 SOX8 SPA17 SPPL2A SPRING1 SPRY4 SPRYD4 SPTBN4 SRD5A3 SSPN SSU72 ST3GAL2 ST3GAL5 STAT1 STC1 STEAP2 STMN1 STXBP6 STYX SUMO2 SYNC SYNPO SYNPO2 SYT7 TACC2 TADA2B TADA3 TAF13 TAFA5 TBC1D14 TBC1D9B TBCEL TCEAL1 TCF4 TCF7 TCTA TDG TENT5B TES TFPI2 TGFBR2 TGFBR3 THAP12 THEMIS2 THOC5 TIGD1 TIMP3 TKFC TLE3 TMC7 TMCO1 TMED2 TMEM107 TMEM130 TMEM138 TMEM156 TMEM158 TMEM177 TMEM231 TMEM233 TMEM245 TMEM250 TMEM35A TMEM41A TMEM47 TMEM52B TMEM62 TMEM97 TMTC1 TMTC2 TMX1 TNFRSF10B TNFSF15 TNFSF18 TNS1 TOP2A TP53BP2 TPBGL TRAPPC2 TRIM14 TROAP TRPA1 TRPC4 TRPC6 TRPV2 TSHZ1 TSLP TSPAN2 TTC29 TUFT1 TUSC3 TVP23B TXLNB UBE2G2 UBE2O UBLCP1 UFM1 UGCG UPP1 USP14 VAMP3 VDR VEPH1 VGLL3 VLDLR VMA21 VMAC WDR62 WLS WNT2 WWC2 XYLT2 YWHAH ZBED3 ZBED8 ZCCHC10 ZDHHC18 ZDHHC4 ZDHHC9 ZFP36 ZFP36L2 ZNF106 ZNF28 ZNF30 ZNF324B ZNF347 ZNF367 ZNF395 ZNF415 ZNF420 ZNF468 ZNF480 ZNF491 ZNF507 ZNF528 ZNF578 ZNF583 ZNF610 ZNF611 ZNF652 ZNF697 ZNF718 ZNF721 ZNF761 ZNF765 ZNF786 ZNF808 ZNF813 ZNF845 ZSWIM5

Column: media-5.xlsx-UpstreamRegulators-599DEGs_LigandIndependent_siNTsiVDRonly
Genes (369): ACOD1 ACOX1 ACSL4 ACVRL1 ADAM17 ADAMTSL2 AGER AGT ANK2 ANXA7 APOA1 APOE APP AR AREG ARID1A ARNT ASCL1 ATG5 ATG7 BANF1 BCL3 BCL6 BMP10 BMPR1A BMPR1B BNIP3L BRCA1 BRD4 BTK C5 CAMP CASP3 CASR CASZ1 CCL2 CCL5 CCND1 CD200R1 CD274 CD38 CD40 CD40LG CEBPA CEBPB CGAS CHUK CLDN7 CNOT12 COL18A1 COP1 COPS5 CREM CSF1 CSF2 CSF3 CTNNB1 CTSG CUL3 CX3CL1 CXCL12 DLL4 DNMT3A DNMT3B DOCK8 DRD2 DSCAM DUSP1 E2F1 ECSIT EFNA1 EFNA2 EFNA3 EFNA4 EFNA5 EGF EGR1 EGR2 EGR3 EIF2AK2 ENG EOMES EPCAM EPHA2 ERG ESR1 ESR2 ESRRA ETS1 ETV3 ETV5 ETV6 EZH2 F2 F3 FABP5 FADD FAS FBN1 FGF1 FGF2 FKBP10 FOXA1 FOXC1 FOXC2 FOXO3 FUS GAPDH GATA4 GDF2 GFI1 GH1 GIP GLI1 GNAS GPER1 GRIN3A GSK3B GSTO1 HAVCR1 HBEGF HDAC1 HDAC2 HDAC4 HGF HIBCH HIC1 HIF1A HIVEP1 HMGB1 HMOX1 HNF4A HOXA3 HOXB13 HSD11B1 IFIH1 IFNA1 IFNA2 IFNAR1 IFNB1 IFNE IFNG IFNGR1 IFNL1 IFNL4 IGF1 IGF2BP1 IHH IKBKB IKBKG IKZF1 IKZF3 IL13 IL15 IL17A IL17F IL18 IL1A IL1B IL1RN IL2 IL27 IL2RG IL3 IL33 IL36G IL4 IL6 ILF3 IRF1 IRF2 IRF4 IRF7 IRF8 IRGM JAG1 JAK1 KAT2A KCNIP3 KDM1A KDM3B KLF2 KLF3 KLF6 KLF7 KMT2D KRAS LAS1L LDB1 LEF1 LMNA LTBR MAFB MAP3K14 MAP3K7 MAPK1 MAPK9 MASTL MAVS MED1 MEOX2 METTL3 MFAP5 MFGE8 MRTFA MRTFB MUC1 MYC MYD88 MYO6 MYOD1 NAMPT NCOA3 NFAT5 NFATC2 NFE2L2 NFKB1 NFKBIA NGF NKX2-3 NLRP12 NLRX1 NOD2 NONO NOS2 NOTCH1 NR1H3 NR3C1 NRP1 NTRK1 NTRK2 NUPR1 OGA OSM PARP9 PCK1 PDGFB PDX1 PGR PIWIL4 PLK4 PML POSTN POU2AF1 POU4F1 POU5F1 PPP2CA PRDM1 PRDM2 PRKCA PRKCB PRKCD PRL PTEN PTGER4 PTH PTN PTX3 RAG2 RARB RASSF1 RB1 RBPJ RBX1 RC3H1 REL RELA RETN RGS4 RIGI RIPK2 RNASEH2B RNF5 RPSA RUNX1 RUNX2 S100A8 SAMHD1 SASH1 SATB1 SCX SERPINE1 SFTPA1 SGPL1 SHC1 SHH SLC13A1 SMAD1 SMAD4 SMAD5 SMAD7 SMARCA4 SMARCB1 SOCS1 SOCS3 SORL1 SP1 SP110 SPHK1 SPI1 SRF SSTR2 STAG2 STAR STAT1 STAT2 STAT3 STAT5A STING1 STK11 TAFAZZIN TBK1 TBX3 TCF12 TCF3 TCF7 TEAD4 TERT TET2 TGFB1 TGFBR2 TGM2 TICAM1 TLR2 TLR3 TLR4 TLR7 TLR9 TNF TNFRSF1B TNFSF10 TNFSF11 TNFSF13B TNIK TP53 TP63 TP73 TRAF3 TREM1 TREX1 TRIM24 TRIM28 TRIM37 TRIM38 TSC2 TSLP TWF1 TWIST1 UBAP1 UBR2 UCHL1 USP18 VCAN VDR VEGFA VGLL3 WBP2 WNT5A WT1 WWTR1 YAP1 YTHDF2 ZBTB10 ZBTB16 ZC3H12A ZFP36 ZIC2 ZNF217 ZNF750

Column: media-5.xlsx-UpstreamRegulators-2311DEGs_siNT125siVDR125
Genes (1793): A2M AAMDC ABL1 ABL2 ACE2 ACKR3 ACOX1 ACSL4 ACSL5 ACTA2 ACTL6A ACTN4 ACVR1C ACVRL1 ADA ADAM10 ADAM12 ADAM17 ADAMTS18 ADAMTSL2 ADAP1 ADCYAP1 ADCYAP1R1 ADGRE2 ADIPOQ ADM ADM2 ADORA2A ADORA2B ADORA3 ADRA1B ADRB3 AGER AGMAT AGT AHCY AHR AIF1 AIP AKIRIN2 AKR1B1 AKT1 AKT2 AKTIP ALB ALDH1A2 ALDH2 ALK ALKBH5 ALOX12 ALOX15B ALOX5 AMBP AMBRA1 ANGPT1 ANGPT2 ANGPTL2 ANGPTL8 ANLN ANO1 ANPEP ANXA1 ANXA2 ANXA7 APBB1 APC APEX1 APOA1 APOC1 APOC3 APOE APOL1 APOM APP AQP1 AR AREG ARG1 ARG2 ARHGAP31 ARID1A ARID2 ARID3A ARID4A ARID4B ARID5A ARL13B ARL3 ARNT ARRB1 ARRB2 ASAH1 ASCL1 ASXL1 ATF1 ATF2 ATF3 ATF4 ATF6 ATG7 ATIC ATM ATOH8 ATP6AP2 ATP8A2 ATXN3 AURKA AVP AXIN1 AXL AZGP1 B4GALNT1 BACH1 BAHCC1 BANF1 BAP1 BARX2 BAX BCAP31 BCL11B BCL2 BCL2L1 BCL2L11 BCL3 BCL6 BCOR BDKRB1 BDKRB2 BDNF BGN BHLHE40 BID BIRC2 BIRC3 BIRC5 BLK BMAL1 BMI1 BMP10 BMP15 BMP2 BMP4 BMP6 BMP7 BMPR1A BMPR2 BMX BNIP3L BPIFB1 BRAF BRAP BRCA1 BRD2 BRD4 BSG BTG2 BTK C1QA C1QBP C1QTNF6 C3 C5 C5AR1 C9orf72 CADPS CALCA CAMK2D CAMK4 CAPN6 CARD9 CARM1 CASP8 CASR CASZ1 CAT CAV1 CBFB CBL CBS CBX3 CBX5 CBX7 CCL11 CCL2 CCL20 CCL21 CCL3 CCL5 CCM2 CCN1 CCN2 CCN3 CCN5 CCN6 CCNA2 CCND1 CCNE1 CCR2 CCT2 CD200R1 CD24 CD274 CD276 CD28 CD300LF CD36 CD38 CD3E CD40 CD40LG CD44 CD46 CD5 CD74 CD9 CDC20 CDC42 CDC73 CDCA8 CDH1 CDH11 CDH2 CDH3 CDK1 CDK19 CDK2 CDK4 CDK5 CDK5R1 CDK6 CDK8 CDK9 CDKN1A CDKN1C CDKN2A CDKN2B CDKN2C CDX1 CDX2 CEACAM1 CEBPA CEBPB CEBPD CEBPE CELF1 CEMIP2 CFH CFLAR CFTR CGA CGAS CHD4 CHD8 CHEK1 CHGA CHI3L1 CHTOP CHUK CIC CIP2A CIRBP CISH CITED2 CIZ1 CKAP2L CKS1B CKS2 CLDN7 CLEC11A CLEC19A CLEC4E CLEC4G CLEC7A CLK1 CLOCK CLSTN3 CLU CMKLR1 CMTM3 CNR1 CNR2 CNTF COL12A1 COL17A1 COL18A1 COL5A1 COLQ COP1 COPS5 CORT COX4I1 CPEB1 CPSF3 CPT1B CR1L CREB1 CREBBP CREM CRH CRHR2 CRY1 CRY2 CRYAB CSF1 CSF1R CSF2 CSF2RA CSF2RB CSF3 CSK CSNK2A1 CTBP1 CTCF CTF1 CTLA4 CTNNB1 CTNND1 CTR9 CTSB CTSK CTSS CUL3 CUX1 CX3CL1 CX3CR1 CXCL1 CXCL10 CXCL12 CXCL5 CXCL8 CXCR2 CXCR3 CXCR4 CYBA CYBB CYGB CYLD CYP11A1 CYP19A1 CYP1B1 CYP2E1 CYP2J2 DAB2IP DACH1 DAXX DBI DCAF1 DCAF13 DCLK1 DCN DDB1 DDIT3 DDIT4 DDR1 DDR2 DDX5 DEK DELE1 DGCR8 DGKA DHX9 DIAPH1 DICER1 DIO2 DIO3 DKK1 DLK1 DLL1 DLL4 DLX1 DLX2 DMP1 DNAJB11 DNAJB6 DNMT1 DNMT3A DNMT3B DOCK8 DPP4 DRD2 DRD3 DSCAM DSCAML1 DSG2 DTX1 DUSP1 DUSP10 DUSP4 DUSP5 DUX4 DYRK1A DYRK2 E2F1 E2F2 E2F3 E2F4 E2F6 EBF1 ECSIT EDN1 EDN3 EED EEF1A1 EFNA1 EFNA2 EFNA3 EFNA4 EFNA5 EFNB1 EFNB2 EGF EGFR EGLN1 EGLN2 EGR1 EGR2 EGR3 EHD1 EHF EHMT2 EIF2AK1 EIF2AK2 EIF2AK3 EIF2AK4 EIF2S1 EIF3E EIF3F EIF4E EIF4EBP1 EIF4EBP2 EIF4G1 EIF4G2 EIF5A2 ELANE ELAVL1 ELF3 ELF4 ELK1 ELK3 ELOVL5 EMD ENG ENHO EOMES EP300 EP400 EPAS1 EPCAM EPHA2 EPHB4 EPHX2 EPO EPOR EPRS1 ERBB2 ERBB3 ERBB4 EREG ERF ERFE ERG ERN1 ERVW-1 ESR1 ESR2 ESRRA ESX1 ETS1 ETS2 ETV1 ETV3 ETV4 ETV5 ETV6 ETV7 EWSR1 EXT1 EZH2 EZR F10 F2 F2R F2RL1 F3 F7 FABP1 FABP3 FABP4 FABP5 FADD FAM3C FANCC FAS FASLG FASN FAT1 FBF1 FBN1 FBXO32 FBXO42 FBXO5 FBXW7 FCGR2A FDPS FDX1 FEN1 FERMT2 FEV FFAR1 FFAR3 FGF1 FGF10 FGF12 FGF18 FGF19 FGF2 FGF21 FGF4 FGF7 FGF8 FGF9 FGFR1 FGFR2 FGFR4 FHL2 FKBP10 FKBP4 FKBP5 FLCN FLI1 FLOT1 FLRT2 FLT1 FLT3 FMOD FN1 FNDC3B FOS FOSB FOSL1 FOSL2 FOXA1 FOXA2 FOXC1 FOXC2 FOXF1 FOXF2 FOXL2 FOXM1 FOXO1 FOXO3 FOXO4 FOXP1 FOXP3 FPR2 FRMD6 FRS2 FSHB FSHR FST FSTL1 FTO FURIN FYN FZD7 FZD8 FZD9 FZR1 GAB2 GABPA GADD45A GADD45B GADD45G GAS1 GAS2L3 GAST GATA1 GATA2 GATA3 GATA4 GATA6 GATAD2B GCG GDF11 GDF15 GDF2 GDF9 GDNF GFI1 GH1 GHR GHRL GHSR GJA1 GLI1 GLI2 GLI3 GLIS3 GLUL GMNN GNA11 GNA12 GNA13 GNAI3 GNAQ GNAS GNB1 GNE GNRH1 GPER1 GPI GPNMB GPR151 GPR15LG GPR174 GPR37 GPR39 GPRC5A GPS2 GPX4 GRB10 GRHL2 GRIN1 GRIN3A GRK2 GRN GRP GSK3B GSN GSTK1 GSTO1 GUCY1B1 H2AB3 H2AZ1 HADH HAND1 HAS2 HAVCR1 HBB HBEGF HCAR1 HCAR2 HCRT HDAC1 HDAC11 HDAC2 HDAC3 HDAC4 HDAC5 HDAC6 HDAC7 HDAC8 HECTD2 HELLS HEMK2 HERC3 HES1 HEY1 HEY2 HFE HGF HGS HHEX HIBCH HIC1 HIF1A HIPK2 HIVEP1 HKDC1 HLCS HLX HMG20A HMGA1 HMGA2 HMGB2 HMGCR HMGXB4 HMOX1 HNF1B HNF4A HNF4G HNRNPA1 HNRNPA2B1 HNRNPAB HNRNPU HOXA10 HOXA3 HOXA4 HOXA5 HOXA9 HOXB3 HOXB4 HOXB7 HOXB9 HOXC8 HOXD3 HOXD8 HOXD9 HPGDS HPSE HRAS HS6ST1 HSF1 HSPA1A HSPA5 HSPA9 HSPB1 HSPB8 HSPG2 HTR7 HTRA1 HTT HYAL1 ICAM1 ID2 ID3 IDO1 IFI16 IFIH1 IFNA2 IFNA4 IFNAR1 IFNB1 IFNG IFNL1 IFT57 IFT88 IGF1 IGF1R IGF2 IGF2BP1 IGF2BP2 IGF2BP3 IGFBP1 IGFBP2 IGFBP4 IGFBP5 IHH IKBKB IKBKE IKBKG IKZF1 IKZF3 IL10 IL10RA IL11 IL11RA IL12B IL13 IL13RA2 IL15 IL16 IL17A IL17C IL17F IL17RA IL17RB IL17RD IL18 IL18R1 IL19 IL1A IL1B IL1R1 IL1RN IL2 IL21 IL25 IL27 IL27RA IL2RG IL3 IL31 IL32 IL33 IL36G IL38 IL4 IL5 IL6 IL6ST IL7 IL7R IL9 ILF3 ILK ILKAP IMMT ING4 INHA INHBA INHBB INPP5D INS INSIG1 INSR IRAK1 IRAK3 IRAK4 IRF1 IRF3 IRF4 IRF5 IRF6 IRF7 IRF8 IRF9 IRGM IRS1 IRS2 ISG15 ISLR ITCH ITGA1 ITGA11 ITGA2 ITGA5 ITGA6 ITGA9 ITGAL ITGAM ITGAV ITGB1 ITGB2 ITGB3 ITGB4 ITGB8 ITK ITPR2 JAG1 JAG2 JAK1 JAK2 JAK3 JARID2 JUN JUNB JUND KAT2A KAT2B KAT5 KAT6A KCNIP3 KCNJ10 KCNJ2 KDM1A KDM2B KDM3A KDM3B KDM4B KDM5B KDM8 KDR KEAP1 KIF3A KIT KITLG KL KLF10 KLF15 KLF2 KLF4 KLF5 KLF6 KLF8 KLF9 KLRK1 KMT2A KMT2C KMT2D KMT5A KNG1 KPNA2 KPNB1 KRAS KRT17 L2HGDH LACTB LAMA4 LAPTM5 LAS1L LATS1 LATS2 LBP LCK LCN2 LDB1 LDHA LDLR LEF1 LEP LEPR LETMD1 LGALS1 LGALS3 LGR6 LHX1 LIF LILRB1 LIN28A LIN28B LIN9 LIPE LIPG LLGL2 LMNA LMNB1 LMO2 LMX1A LNX2 LOX LOXL1 LPAR2 LPL LRBA LRP1B LRP4 LRP5 LRP6 LRPAP1 LRRK2 LTBP1 LTBP2 LTBP4 LTBR LY6E LYN MACROH2A1 MAFB MAGI1 MAML1 MAOA MAP2K1 MAP2K3 MAP2K4 MAP2K5 MAP2K6 MAP2K7 MAP3K1 MAP3K11 MAP3K14 MAP3K20 MAP3K21 MAP3K3 MAP3K5 MAP3K7 MAP3K8 MAP4K1 MAPK1 MAPK10 MAPK11 MAPK13 MAPK14 MAPK3 MAPK7 MAPK8 MAPK8IP1 MAPK9 MAPKAPK2 MAPKAPK3 MAPT MARCHF2 MASTL MAVS MAX MBD2 MBD3 MCL1 MDK MDM2 MDM4 MECOM MECP2 MED1 MED12 MED13 MED13L MED16 MEDAG MEF2A MEF2C MEF2D MEIS2 MEN1 MEOX2 MERTK MESP1 MESP2 MET METTL3 METTL4 MEX3A MFAP2 MFAP5 MFGE8 MFN2 MGAT1 MGAT3 MGAT5 MGP MIB1 MIB2 MIF MITF MKNK1 MMP1 MMP2 MMP8 MMP9 MOGAT2 MRTFA MRTFB MSI2 MSTN MSX2 MTA1 MTDH MTF1 MTOR MUC1 MUC16 MXI1 MYB MYBL2 MYC MYCN MYD88 MYF6 MYH3 MYH9 MYO6 MYOC MYOD1 MYOF MYRF MYT1 NAA10 NAB2 NAE1 NAMPT NANOG NAT10 NCF1 NCOA2 NCOA3 NCOA4 NCOA5 NCOA6 NCOR2 NCSTN NDP NDRG1 NDRG3 NDUFA13 NEDD9 NELFA NELFB NELFCD NELFE NEUROG1 NF1 NF2 NFAT5 NFATC1 NFATC2 NFATC3 NFE2L2 NFIA NFIC NFIX NFKB1 NFKB2 NFKBIA NFKBIB NFKBIZ NFYA NGEF NGF NGFR NKX2-1 NKX2-3 NKX2-5 NKX3-1 NLRP10 NLRP12 NLRP3 NLRP7 NLRX1 NMNAT1 NOD1 NOG NONO NOS1 NOS3 NOSTRIN NOTCH1 NOTCH2 NOTCH3 NOTCH4 NOX4 NPC1 NPC2 NPM1 NPPA NPR1 NPTN NR1D2 NR1H3 NR1H4 NR2F1 NR2F2 NR3C1 NR3C2 NR4A1 NR4A2 NR4A3 NR5A2 NRAS NREP NRF1 NRG1 NRIP1 NRP1 NRTN NSD2 NSUN2 NSUN6 NT5E NTF3 NTRK1 NTRK2 NTRK3 NUMB NUMBL NUPR1 OAT OCLN ODC1 OGA OGDH OGG1 OGT OLFM4 OLR1 OMA1 ORAI1 OSM OSMR OTUB1 OTUD1 OVOL2 OXT P2RX4 P2RY6 PABPC1 PACS1 PADI2 PADI4 PAEP PAF1 PAFAH1B1 PAK1 PAK2 PALMD PARP1 PARPBP PAX3 PAX6 PAX7 PBRM1 PBX1 PC PCBP1 PCBP2 PCDH10 PCDH11Y PCGF2 PCK1 PCLAF PCSK9 PCYT1A PDCD1 PDCD10 PDCD4 PDE10A PDE4D PDGFB PDGFC PDHA1 PDK1 PDK4 PDLIM1 PDLIM2 PDPK1 PDX1 PEAR1 PECAM1 PELI1 PELI2 PELP1 PF4 PFKFB3 PGF PGR PHACTR1 PHB1 PHB2 PHF21A PHLDA1 PI3 PIAS1 PIEZO1 PIK3CA PIK3CD PIK3CG PIK3R1 PIM1 PIM2 PIN1 PINK1 PIP5K1B PITX2 PIWIL4 PKD1 PKM PKNOX1 PLA2G4A PLAG1 PLAT PLAU PLAUR PLCD1 PLCG2 PLCL1 PLD1 PLG PLIN5 PLK1 PLK2 PLK4 PML PNO1 PNPLA1 PNPLA2 PNPT1 POGLUT3 POLDIP2 POLR2M POLR3G POMC POMGNT1 POSTN POU2F2 POU5F1 PPARA PPARD PPARG PPARGC1A PPIF PPP1CC PPP1R1B PPP2CA PPP2R5A PPP2R5C PPP3CA PPP5C PPRC1 PRAME PRDM1 PRDM16 PRDM2 PRDX1 PREX1 PRKAA1 PRKAA2 PRKAR1A PRKAR2B PRKCA PRKCB PRKCD PRKCE PRKCI PRKCSH PRKCZ PRKD1 PRKG1 PRKN PRL PRLR PRMT1 PRMT5 PRNP PROCR PROK1 PROK2 PROX1 PRRT2 PRRX1 PSEN1 PSEN2 PSMB11 PTAFR PTBP1 PTCH1 PTEN PTGER1 PTGER2 PTGER4 PTGES PTGFR PTGIS PTGS1 PTGS2 PTH PTHLH PTK2 PTP4A3 PTPN1 PTPN11 PTPN2 PTPN3 PTPN6 PTPRA PTPRD PTTG1 PTX3 PXDN QKI RAB27A RAB7A RABL6 RAC1 RACK1 RAD21 RAD51 RAE1 RAF1 RALA RANBP3L RAP1GDS1 RARA RARB RARG RARRES2 RASGRF1 RASSF1 RB1 RBL1 RBL2 RBMS1 RBPJ RBX1 RC3H1 RC3H2 RCAN1 RCOR1 REL RELA REST RET RETN RETNLB RFC4 RFX1 RFX3 RGCC RGS2 RHEB RHO RHOA RIGI RIPK1 RIPK2 RIPK3 RIPOR3 RLIM RLN2 RNASEH2B RND3 RNF138 RNF181 RNF187 RNF2 RNF20 RNF31 RNF5 ROCK1 ROCK2 ROR1 RORA RORC RPA1 RPRM RPS6KA3 RPS6KA4 RPS6KA5 RPSA RPTOR RRAS2 RRM1 RTCB RTN4 RUNX1 RUNX2 RUNX3 RUVBL1 RXFP2 RXRA RXRB RXRG RYK RYR2 S100A16 S100A6 S100A7 S100A8 S100A9 S100B S1PR1 S1PR2 S1PR3 SALL4 SAMD8 SASH1 SATB1 SATB2 SCAP SCD SCX SDC1 SDC2 SELE SELENOS SELP SELPLG SEMA7A SERPINA1 SERPINB3 SERPINB5 SERPINB7 SERPIND1 SERPINE1 SERPINE2 SERPINF1 SESN2 SETD1A SETD2 SETDB1 SFN SFRP1 SFRP5 SFTPA1 SFTPD SGK1 SGPL1 SGPP2 SH3BP2 SHC1 SHCBP1 SHH SIAH1 SIAH2 SIN3A SIRT1 SIRT2 SIRT6 SIX1 SIX2 SKI SKIC2 SLC15A4 SLC16A2 SLC1A5 SLC22A5 SLC29A1 SLC2A1 SLC30A7 SLC39A8 SLC40A1 SLC4A7 SLC6A1 SLC7A11 SLCO1C1 SMAD1 SMAD2 SMAD3 SMAD4 SMAD5 SMAD7 SMARCA2 SMARCA4 SMARCA5 SMARCB1 SMARCD3 SMARCE1 SMO SMOC2 SMPD1 SMURF1 SMURF2 SNAI1 SNAI2 SNCA SND1 SOCS1 SOCS2 SOCS3 SOD1 SOD2 SORL1 SOST SOX1 SOX10 SOX11 SOX17 SOX2 SOX3 SOX4 SOX7 SOX9 SP1 SP110 SP3 SP4 SPARC SPHK1 SPI1 SPNS2 SPOP SPP1 SPRY1 SPRY2 SPZ1 SQSTM1 SRA1 SRC SREBF1 SREBF2 SRF SRSF3 SST SSTR2 ST13 ST14 ST6GAL1 STAG2 STAT1 STAT2 STAT3 STAT4 STAT5A STAT5B STAT6 STAU1 STC1 STEAP3 STIM1 STING1 STK11 STK26 STUB1 STX18 SUFU SULT2B1 SUMO2 SUMO3 SUPT16H SUPT20H SUV39H1 SUZ12 SYK SYVN1 TAB1 TAC1 TAC4 TACR1 TAF4 TAF4B TAFAZZIN TAL1 TAP1 TARDBP TAS1R3 TASL TASP1 TBK1 TBX2 TBX21 TBX3 TBX5 TCF20 TCF3 TCF4 TCF7 TCF7L2 TCOF1 TCTN1 TEAD1 TEAD2 TEAD3 TEAD4 TEK TERT TET1 TET2 TET3 TFAM TFAP2A TFAP2C TFAP4 TFCP2 TFDP1 TFEB TFPI2 TFRC TG TGFA TGFB1 TGFB1I1 TGFB2 TGFB3 TGFBR1 TGFBR2 TGIF1 TGM2 TGS1 THBS1 THBS4 THPO THRA THRB TIA1 TICAM1 TICAM2 TIFA TIMP1 TIMP2 TIMP3 TIPE2 TJP1 TJP2 TK1 TLR1 TLR2 TLR3 TLR4 TLR7 TLR9 TLX1 TNC TNF TNFAIP3 TNFAIP6 TNFAIP8 TNFRSF10B TNFRSF11B TNFRSF12A TNFRSF1A TNFRSF9 TNFSF10 TNFSF11 TNFSF12 TNFSF13B TNFSF14 TOP1 TOPBP1 TOR1AIP1 TOX TP53 TP53BP2 TP63 TP73 TPH1 TPM3 TPR TPT1 TRA2B TRAF2 TRAF3IP2 TRAF6 TRAF7 TRAP1 TREM1 TREM2 TREX1 TRIB3 TRIM21 TRIM24 TRIM28 TRIM37 TRIM38 TRIM71 TRPA1 TRPM2 TRPS1 TRPV4 TRRAP TSC1 TSC2 TSC22D3 TUG1 TWF1 TWIST1 TXN TYROBP UBD UBE2M UBR2 UBR5 UCN2 UCP1 UCP2 ULK3 UPF1 USP1 USP11 USP14 USP17L2 USP18 USP19 USP21 USP25 USP28 USP36 USP37 USP39 USP44 USP47 USP7 USP8 UXT VASP VAV1 VAV2 VAV3 VCAN VCP VDR VEGFA VEGFC VEGFD VGLL3 VHL VIP VLDLR VTN WBP2 WDR5 WDTC1 WNT1 WNT16 WNT3 WNT3A WNT5A WNT7A WNT7B WT1 WTAP WWC1 WWOX WWTR1 XBP1 XDH XIAP XRCC5 YAP1 YBX1 YOD1 YTHDC1 YTHDF1 YTHDF2 YWHAQ YY1 ZBED6 ZBTB10 ZBTB16 ZBTB17 ZC3H12A ZC3H12B ZEB1 ZEB2 ZFP36 ZFP36L2 ZFP91 ZIC2 ZMPSTE24 ZMYND8 ZNF217 ZNF24 ZNF281 ZNF507 ZNF750 ZNF768

Column: media-5.xlsx-UpstreamRegulators-1499DEGs_siNTsiVDR
Genes (1144): ABL1 ABL2 ACOX1 ACSL4 ACTB ACTL6A ACTN4 ACVR1 ACVR2A ACVRL1 ADAM10 ADAM12 ADAM17 ADAMTSL2 ADAR ADCYAP1 ADCYAP1R1 ADGRE2 ADIPOQ ADORA2A AGER AGT AHCY AHR AIM2 AIP AIRE AKT1 ALDH1A2 ALDH7A1 ALK ALKBH5 AMBP AMBRA1 ANGPT2 ANGPTL4 ANK2 ANLN ANO1 ANXA1 ANXA2 ANXA7 APC APEX1 APLNR APOA1 APOE APP AR AREG ARHGAP31 ARID1A ARID2 ARID3A ARL6IP1 ARNT ARRB1 ARRB2 ASAH1 ASCL1 ATF1 ATF2 ATF3 ATF4 ATF6 ATG5 ATG7 ATP8A2 ATP8B1 AXIN1 BACH1 BANF1 BAP1 BARX2 BCL2 BCL2L11 BCL3 BCL6 BCOR BDNF BGN BHLHE40 BIRC3 BLK BMI1 BMP10 BMP15 BMP2 BMP4 BMP6 BMP7 BMPER BMPR1A BMPR1B BMPR2 BNIP3L BRAF BRCA1 BRD2 BRD4 BSG BTG2 BTK BTRC C1QBP C1QTNF6 C5 C9orf72 CALCA CAMK4 CAMP CAPN6 CARM1 CASP3 CASP8 CASR CASZ1 CAT CAV1 CBS CBX5 CBX7 CCL2 CCL20 CCL5 CCN1 CCN2 CCN5 CCNA2 CCND1 CCNE1 CD2 CD200R1 CD24 CD274 CD276 CD28 CD36 CD38 CD3E CD40 CD40LG CD44 CDC42 CDH1 CDK19 CDK2 CDK4 CDK5 CDK6 CDK8 CDK9 CDKN1A CDKN1C CDKN2A CEBPA CEBPB CEBPD CFLAR CGA CGAS CHADL CHD4 CHD8 CHI3L1 CHRM1 CHUK CIP2A CISH CITED2 CKAP2L CLDN7 CLOCK CMTM3 CNOT12 CNOT7 CNTF COL18A1 COL1A1 COL4A5 COP1 COPS5 CREB1 CREBBP CREM CRH CRTC1 CSF1 CSF1R CSF2 CSF3 CSNK2A1 CTLA4 CTNNB1 CTNND1 CTSG CUL3 CUX1 CX3CL1 CXCL12 CXCL8 CXCR3 CXCR4 CYBB CYGB CYLD CYP1B1 CYP2E1 DAB2IP DACH1 DAXX DCAF1 DCLK1 DCN DDB1 DDX25 DDX5 DGCR8 DICER1 DIO2 DLL4 DLX1 DNAJB11 DNAJB6 DNMT1 DNMT3A DNMT3B DOCK8 DRD2 DSCAM DSCAML1 DSG2 DTX1 DUSP1 DUSP5 DUX4 DYRK1A E2F1 E2F2 E2F3 E2F4 ECSIT EDN1 EEF1A1 EFNA1 EFNA2 EFNA3 EFNA4 EFNA5 EGF EGFR EGLN1 EGLN2 EGR1 EGR2 EGR3 EHF EIF2AK2 EIF2AK4 EIF3E ELAVL1 ELF4 ELK1 ELK4 ENG EOMES EP300 EP400 EPAS1 EPCAM EPHA2 EPHB4 EPHX2 EPO ERBB2 ERBB3 ERBB4 ERG ERN1 ESR1 ESR2 ESRRA ESRRB ESRRG ETS1 ETS2 ETV1 ETV3 ETV4 ETV5 ETV6 ETV7 EWSR1 EZH2 F13B F2 F2R F2RL1 F3 F7 FABP1 FABP3 FABP4 FABP5 FADD FAM3C FANCC FAS FBN1 FBXO32 FBXO44 FBXO5 FBXW7 FDX1 FEV FFAR1 FGF1 FGF19 FGF2 FGF8 FGF9 FGFR1 FGFR2 FGFR4 FHL2 FKBP10 FKBP4 FLCN FLOT1 FLT1 FLT3LG FN1 FOS FOSB FOSL1 FOXA1 FOXA2 FOXC1 FOXC2 FOXF2 FOXL2 FOXM1 FOXO1 FOXO3 FOXO4 FSHB FTO FURIN FUS FZD9 G3BP1 GABPA GABPB1 GAPDH GATA1 GATA3 GATA4 GATA6 GDF11 GDF15 GDF2 GDF9 GDNF GFI1 GH1 GHR GIP GJA1 GLI1 GLI2 GLI3 GMNN GNA11 GNA12 GNAQ GNAS GNRH1 GPER1 GPI GPNMB GPR15LG GPR174 GPR39 GRB2 GRIN1 GRIN3A GRP GSK3B GSN GSTO1 GTF2IRD1 GUCY1B1 H2AZ1 HADH HAND1 HAVCR1 HBEGF HCAR2 HCRT HDAC1 HDAC2 HDAC3 HDAC4 HDAC5 HELLS HEMK2 HEXIM1 HGF HGS HIBCH HIC1 HIF1A HIPK2 HIVEP1 HLCS HLX HMG20A HMGA1 HMGA2 HMGB1 HMGB2 HMGB3 HMOX1 HNF1B HNF4A HNRNPAB HNRNPU HOXA10 HOXA11 HOXA3 HOXA5 HOXA7 HOXA9 HOXB13 HOXD9 HRAS HSD11B1 HSF1 HSPB1 HSPB8 HSPG2 HTT HYAL1 ICAM1 ID2 ID3 IFI16 IFIH1 IFNA2 IFNA4 IFNAR1 IFNB1 IFNE IFNG IFNGR1 IFNK IFNL1 IFNL3 IFNL4 IGF1 IGF1R IGF2 IGF2BP1 IGF2BP2 IGF2BP3 IGFBP2 IGFBP5 IHH IKBKB IKBKE IKBKG IKZF1 IKZF3 IL10 IL10RA IL11 IL11RA IL13 IL15 IL17A IL17F IL18 IL1A IL1B IL1R1 IL1RN IL2 IL25 IL27 IL2RG IL3 IL31 IL32 IL33 IL33R IL36G IL4 IL5 IL6 ILF3 IMMT INHA INHBA INPP5D INS INSR IRF1 IRF3 IRF4 IRF6 IRF7 IRF8 IRF9 IRGM IRS1 IRS2 ISG15 ISLR ITGA11 ITGA2 ITGA5 ITGA9 ITGAV ITGB1 ITGB3 JAG1 JAG2 JAK1 JAK2 JAK3 JUN JUNB JUND KAT2A KAT5 KAT6A KCNIP3 KDM1A KDM3A KDM3B KDM5B KDM6A KDM6B KDM8 KIT KITLG KL KLF11 KLF15 KLF2 KLF4 KLF5 KLF6 KLF7 KMT2A KMT2D KRAS LACTB LAMA4 LAS1L LATS1 LATS2 LDB1 LDLR LEF1 LEP LGALS1 LGR6 LHX1 LIF LIN9 LIPE LLGL2 LMNA LMNB1 LMO2 LMX1B LPAR1 LPL LRP5 LRP6 LTBR LY6E LYL1 LYN MACROH2A1 MAFB MAGI1 MAML1 MAP2K1 MAP2K3 MAP2K4 MAP2K5 MAP2K6 MAP2K7 MAP3K1 MAP3K14 MAP3K7 MAP3K8 MAP4K1 MAPK1 MAPK14 MAPK3 MAPK7 MAPK8 MAPK8IP1 MAPK9 MAPT MASTL MAVS MAX MAZ MBD3 MCL1 MDM2 MDM4 MED1 MED12 MEDAG MEF2A MEF2C MEF2D MEN1 MEOX2 MESP1 MET METTL3 MEX3A MFAP2 MFAP5 MFGE8 MGAT1 MGAT3 MGP MIF MITF MKNK1 MMP1 MMP9 MOGAT2 MRTFA MRTFB MSC MSTN MTA1 MTDH MTOR MUC1 MUC4 MYB MYBL2 MYC MYD88 MYF6 MYH9 MYO6 MYOCD MYOD1 MYT1 NAE1 NAMPT NANOG NAT10 NCF1 NCOA2 NCOA3 NCOA4 NCOA5 NCOR1 NCR2 NDRG1 NDRG3 NEDD9 NEUROG1 NF1 NFAT5 NFATC1 NFATC2 NFATC3 NFE2L2 NFIA NFIC NFKB1 NFKBIA NFYA NGEF NGF NGFR NKX2-3 NKX2-5 NLRP12 NLRP3 NLRX1 NOD2 NONO NOS2 NOSTRIN NOTCH1 NOTCH3 NOTCH4 NOX1 NOX4 NPM1 NPPA NPPC NR1D1 NR1H3 NR2F2 NR3C1 NR3C2 NR4A1 NR4A2 NRAS NRF1 NRG1 NRP1 NSD2 NSUN6 NTF3 NTRK1 NTRK2 NTRK3 NUMB NUPR1 OAT OCLN ODC1 OGA OGT OLR1 ORAI1 OSCAR OSM OTUB1 PABPC1 PADI2 PAF1 PAFAH1B1 PAK2 PARP1 PARP9 PAX2 PAX7 PBRM1 PC PCDH10 PCK1 PCLAF PCSK9 PCYT1A PDCD1 PDGFB PDK1 PDLIM2 PDPK1 PEAR1 PELP1 PF4 PFKFB3 PGF PGR PHACTR1 PHLDA1 PI3 PIAS1 PIK3CA PIK3R1 PIN1 PITX2 PIWIL4 PKD1 PKM PLAG1 PLAT PLAU PLCG2 PLD1 PLG PLIN5 PLK1 PLK2 PLK4 PLOD1 PML PNPLA1 PNPT1 POLR3G POM121 POMC POSTN POU2AF1 POU4F2 POU5F1 PPARA PPARD PPARG PPARGC1A PPIF PPP2CA PPP2R5C PPP3CA PPP3R1 PPRC1 PRDM1 PRDM2 PREX1 PRKAA1 PRKAR1A PRKAR2B PRKCA PRKCB PRKCD PRKCSH PRKG2 PRKN PRL PRMT5 PRNP PRRX1 PSEN1 PSMB11 PSMD10 PTAFR PTEN PTGER1 PTGER2 PTGER4 PTGFR PTGS2 PTH PTHLH PTK2 PTN PTP4A3 PTPN11 PTPN22 PTPRJ PTX3 PXDN QKI RAB7A RABL6 RAC1 RACK1 RAD51 RAF1 RAG2 RALA RARA RARB RARG RASSF1 RB1 RBL1 RBL2 RBM5 RBMS1 RBPJ RBX1 RC3H1 RCAN1 RECQL RECQL4 REL RELA REST RET RETN RETNLB RGS4 RHEB RHOA RHOB RIGI RIPK1 RIPK2 RIPK3 RLN2 RNASEH2B RNF138 RNF187 RNF31 ROCK1 ROCK2 ROR1 RORA RPSA RRAS2 RUNX1 RUNX2 RUNX3 RUVBL1 RXRA RXRG S100A6 S100A8 S100A9 S1PR1 S1PR2 S1PR3 SALL4 SAMD8 SAMHD1 SASH1 SATB1 SCX SDC2 SDCBP SEMA7A SERPINB7 SERPINE1 SETDB1 SFN SFRP1 SFTPA1 SGPL1 SHC1 SHH SIAH2 SIN3A SIRT1 SKI SLC13A1 SLC15A4 SLC22A5 SLC40A1 SLPI SMAD1 SMAD2 SMAD3 SMAD4 SMAD5 SMAD7 SMARCA2 SMARCA4 SMARCA5 SMARCB1 SMARCD3 SMPD1 SNAI1 SNAI2 SNCA SND1 SOCS1 SOCS2 SOCS3 SOD1 SORL1 SOX1 SOX10 SOX11 SOX2 SOX3 SOX4 SOX7 SOX9 SP1 SP110 SP3 SPARC SPHK1 SPI1 SPP1 SPRY1 SQSTM1 SRC SRF SSTR2 ST14 ST6GAL1 STAG2 STAT1 STAT2 STAT3 STAT5A STAT5B STAT6 STEAP3 STIM1 STING1 STK11 STX18 SUMO2 SUMO3 SUPT20H SUZ12 SYK SYVN1 TAB1 TAC1 TAF4 TAFAZZIN TAL1 TBK1 TBX2 TBX3 TCF12 TCF3 TCF4 TCF7 TCF7L1 TCF7L2 TCOF1 TCTN1 TEAD1 TEAD2 TEAD3 TEAD4 TERT TET1 TET2 TFAP2A TFAP2C TFAP4 TFEB TFPI2 TGFA TGFB1 TGFB1I1 TGFB2 TGFB3 TGFBR1 TGFBR2 TGM2 TGS1 THBS1 THBS4 THPO THRB TIA1 TICAM1 TIFA TIMP3 TLR2 TLR3 TLR4 TLR5 TLR7 TLR9 TMEM165 TMEM43 TMPRSS6 TNC TNF TNFAIP3 TNFAIP8 TNFRSF10B TNFRSF1A TNFRSF1B TNFRSF9 TNFSF10 TNFSF11 TNFSF12 TNFSF13B TNFSF14 TNFSF9 TNIK TOR1AIP1 TOX TP53 TP63 TP73 TPH1 TRA2B TRADD TRAF2 TRAF6 TREM1 TREM2 TREX1 TRIB3 TRIM21 TRIM24 TRIM28 TRIM37 TRIM38 TRPA1 TRPS1 TSC1 TSC2 TSC22D3 TUG1 TWF1 TWIST1 TXN TYK2 TYROBP UBA1 UBAP1 UBR2 UCHL1 UHRF1 UPF1 USP18 USP36 USP7 USP8 UXT VAV3 VCAN VCP VDR VEGFA VGLL3 VHL VIM VIP VIRMA WBP2 WNT1 WNT3A WNT4 WNT5A WNT7A WRN WT1 WWC1 WWTR1 XBP1 XDH YAP1 YBX1 YTHDC2 YTHDF2 YY1 ZBED6 ZBP1 ZBTB10 ZBTB16 ZBTB17 ZBTB18 ZBTB48 ZC3H11A ZC3H12A ZC3H12B ZEB1 ZFP36 ZFP91 ZIC2 ZMPSTE24 ZNF148 ZNF217 ZNF750 ZNF768
